Paper: PMC11187347 (part 5 of 5)
Gene lists read by software from the paper's tables and supplementary files (Rummagene). Names were converted to human gene symbols, whatever the organism studied; row order is not kept.

Column: Table_1.XLSX-Supplementary_Table_10-Supplementary_Table_10_Results_of_co-localization_analysis_of_deCODE_protein_with_AMD
Genes (7): ACADSB, SFTA2, BRD2, PILRA, LTA, WARS1, COL10A1

Column: Table_1.XLSX-Supplementary_Table_11-Supplementary_Table_11_Results_of_co-localization_analysis_of_deCODE_protein_with_Dry-AMD
Genes (6): HSPA1L, SFTA2, COL10A1, LTA, ACADSB, WARS1

Column: Table_1.XLSX-Supplementary_Table_12-Supplementary_Table_12_Results_of_co-localization_analysis_of_deCODE_protein_with_Wet-AMD
Genes (8): COL10A1, WARS1, SFTA2, HSPA1L, LBP, SDF2, VARS1, VTN

Column: Table_1.XLSX-Supplementary_Table_16-Supplementary_Table_16_Investigating_the_Previous_Genome-Wide_Significant_Associations_of_SNPs_as_Genetic_Instruments_for_Potential_Causal_Proteins
Genes (5): CSF2, TGFB1, IL20RB, COL10A1, BRD2
